Paper: PMC6760648
Gene lists read by software from the paper's tables and supplementary files (Rummagene). Names were converted to human gene symbols, whatever the organism studied; row order is not kept.

Column: 41379_2018_183_MOESM1_ESM.docx-0-Unnamed_3
Caption: blocks, after enrichment for neoplastic cellularity to at least 80% using manual microdissection of **1**  Supplementary Table 1
Genes (11): ARID1A, BRAF, CDKN2A, GNAS, KRAS, MAP2K4, PIK3CA, RNF43, SMAD4, TGFBR2, TP53
